Source: Rummagene, which extracts columns of genes from supplementary tables. Genes are given as human symbols even where the study used another organism, and not in the table's order.

Genes (11): STRC, TECTA, TMC1, MYO15A, OTOF, SLC26A4, CDH23, POU3F4, WFS1, KCNQ4, MYO6
Column: v1.xml-Table_2-Genes

Paper: PMC4783301
